Gene lists read by software from the paper's tables and supplementary files (Rummagene). Names were converted to human gene symbols, whatever the organism studied; row order is not kept.

Genes (21): MCM4 RACGAP1 SEMA3G SMC4 NKAIN1 KIF20A KIF23 PRC1 GSN TPX2 ECT2 CCNB1 HMGB3 RBBP8 CLDN5 ASPM ESRP1 MMP1 GP2 FOXM1 SPAG5
Column: main.nxml-Table_2-Unnamed_0

Genes (21): E2F8 SHCBP1 ME1 CDK5R1 KIF4A TTK CENPI KIF14 STIL CCNE2 ERCC6L TRIP13 BUB1 RAD51AP1 SHROOM2 PIR AURKA MAD2L1 GINS1 PBK CENPE
Column: main.nxml-Table_2-Unnamed_3

Genes (340): PPP2R2A VANGL1 TACC3 CDC14B NCAPD2 UBE2C MTARC1 SPDL1 KIF15 TGFBR3 TIPIN SPAG5 PRSS16 EZH2 SYNGR3 ANG ATAD2 NDC1 KIF20A TOP2A MYBL2 HTATIP2 CDK5R1 HMGB3 GRB2 MARCHF8 IQGAP2 PHKA1 EBP CDC6 CCNB2 PER2 FXYD6 BMP4 KLF9 DPP3 BUB1B NEMP1 DTNA PTBP3 SIK3 MAGOHB RAD51AP1 RNF43 TRIP13 CCNB1 TGIF2 ECT2 SORBS1 BID SPC25 SEMA3G LMNB2 PARD3 CDC45 DBNDD1 APOBEC3B CNTNAP2 PIR SFXN1 CTSV SETBP1 ZNF202 CHEK2 PSMC3IP PNP CLDN5 CCNA2 PIEZO2 NTRK2 TDO2 FZD4 EPB41L2 AP1G1 NAPG DHCR7 NCAPG NUSAP1 ASTN2 HMMR SYNC NEK2 PTRH2 CFAP69 CDC7 CEP55 NKAIN1 TWNK MRGBP REXO5 RGL1 PPP1R12B TMEM97 PHC1 KIF22 ME1 BORA PDSS1 RFC3 CRY2 SKP2 EGF DONSON CCNE2 ZNF226 HEATR6 FLRT3 TBC1D31 GDF15 BARD1 RAE1 MMP1 TMC5 POLQ MTRF1 BBOF1 RAD54L CENPN KNTC1 CENPI DNMT3B RNASEH2A RBBP8 NUP155 BUB1 DTL GADD45G RFC4 KRT15 TBC1D8 MCM2 RACGAP1 URB2 CDCA8 KIF23 CDC25B SLC25A12 TMEM106C INSIG1 HMBOX1 SHROOM2 AK5 MELK CCND1 STOM SMC4 KANK1 PASK SMC2 EMC9 ESRP1 RRM2 CSE1L CENPF ELL3 KIF3C KIF18B CENPM NDRG2 VRK1 TMPO ZDHHC13 SORBS2 RBL1 ANKHD1 HNRNPL CX3CR1 TIMELESS FADD WDHD1 FOXC1 PBK HOXA5 CDC20 TPX2 PCNA DHFR RIPPLY3 LDLR BLM CENPA THYN1 PRC1 SHCBP1 SCD HELLS FAM149A PDK3 TACO1 IMPA2 TNNT1 GNG7 TAF5 GINS1 TRIM36 BIRC5 F3 ZNF165 GGH PAK1 KANK3 KIFC1 CENPE PPAT SS18 PSRC1 GSE1 SLC7A5 GOT1 EDN1 MAD2L1 AURKB INAVA ANKMY2 PIMREG RECQL4 CDK1 USP32 KIF4A FUT1 BEND5 PCLAF P3H2 FOXM1 KLHL7 MTMR4 NCAPG2 CENPU SUPT4H1 DLGAP5 DSCC1 PPL TXNL4B GP2 ALDH7A1 PSME3 RAD51 RAP2C PHLDA2 RMI1 ASPM ZBTB16 PEX11A CEP72 CDKN3 CKS2 ACOT7 PRIM1 SLC43A1 RNASE4 E2F8 CDC25C FANCI TFDP2 DIXDC1 LPP STMN1 ZNF395 VLDLR E2F1 TK1 SORL1 KIF2A CTPS1 MCM4 PLXNA2 UBE2S POLE2 TTK LANCL2 JPT1 LIMCH1 ENTREP1 CCNE1 ZWINT GINS2 LMNB1 PUS3 MGP PLCD1 CBX7 TYMS ERCC6L MYBL1 MKI67 PTTG1 STK26 FAR2 OIP5 KIF2C TXNRD1 ADRB2 GSN CHEK1 ENTPD3 MRPL48 H6PD GID8 SLC33A1 GPSM2 STARD13 CCNF ESPL1 DNA2 KIF14 DHRS2 CTPS2 FADS1 ALDOC RAD54B KIF13B RANBP17 ASAP3 KIF11 DNAI7 BNIP3L ELOVL6 BBS4 ORC6 FKBP1B RNFT2 SLC25A10 ABCB6 COQ2 TESMIN SEC61A2 NUTF2 ALG8 GNB5 CKAP2 TMSB15A BRCA1 RCC1 MNS1 ETNK2 GMNN AURKA NDC80 STIL FADS2
Column: mmc2.xlsx-Supplementary_table_1-HR_BMIs

Genes (154): NCAPG WDHD1 ESRP1 DTL PRSS16 ASTN2 CCNE1 CCNE2 TESMIN CENPE MTARC1 ZBTB16 RIPPLY3 INAVA SHCBP1 ORC6 KIF11 ALDOC NUSAP1 KIF15 SPAG5 CKAP2 KIF14 PIMREG BBOF1 ADRB2 HELLS KANK3 FUT1 GSN TPX2 UBE2C BLM LMNB1 RRM2 PAK1 CENPA E2F1 BUB1 CEP55 STOM ZWINT TGFBR3 TDO2 DBNDD1 PRC1 RNASE4 CKS2 ASPM RBBP8 JPT1 CDC20 TYMS SPC25 BIRC5 CDC25C RMI1 CDK5R1 KANK1 CCNA2 KIF13B TNNT1 CENPM FZD4 CDK1 PIR RNF43 ESPL1 MELK HMMR GP2 DLGAP5 TACC3 PBK INSIG1 PTTG1 SCD CCNF PIEZO2 SORL1 HMGB3 CX3CR1 MCM2 IQGAP2 GINS1 FLRT3 CNTNAP2 KIFC1 AURKB RNFT2 SHROOM2 AK5 TRIP13 MKI67 FADS1 KIF23 TK1 CCNB2 BUB1B NEK2 DTNA F3 RACGAP1 STIL HOXA5 KLF9 NDC80 MCM4 STMN1 APOBEC3B ABCB6 ERCC6L MYBL2 RAD51AP1 CLDN5 MMP1 SORBS1 SMC4 ANG KIF20A CENPF CDC6 OIP5 SEMA3G KIF18B MAD2L1 GINS2 CTSV TMC5 AURKA FOXM1 VANGL1 RAD54L NKAIN1 CENPU RAD51 CCNB1 SYNGR3 ME1 CDCA8 PCLAF NDRG2 CDC45 E2F8 KIF2C TOP2A POLQ ECT2 BRCA1 TTK ELOVL6 FAM149A KIF4A CENPI
Column: mmc2.xlsx-Supplementary_table_1-INTERSECTION

Paper: PMC10879711
